Gene lists read by software from the paper's tables and supplementary files (Rummagene). Names were converted to human gene symbols, whatever the organism studied; row order is not kept.

Genes (770): FGF18, IL24, LAT, SFRP2, MAPK9, CEBPA, GNG4, SETBP1, SHC2, SKP2, GNG7, NRAS, PDGFD, MSH2, PITX2, ABL1, MLH1, LAMC2, EZH2, MMP3, VEGFA, PRLR, PRKAA2, GRB2, CIC, MPL, COL2A1, HMGA2, TCF7L1, CNOT4, POLR2H, PBRM1, FGF7, NSD2, CACNB2, IL20RB, CASP7, LAMB3, MTOR, PCK1, RAF1, RFC3, MMP9, WNT7A, NR4A3, AMH, AR, PTPN11, BRAF, CCND2, ZNF384, FUBP1, NFKB1, FGF16, IL1R1, PLA2G4A, ETV1, IFNA2, PPP2R2C, STMN1, BCL2L1, STAG2, WNT16, POLD1, CNTFR, FGF10, FOXO4, VEGFC, PLA2G2A, NOTCH1, MPO, PRKAR2B, SAP130, WT1, BAD, IL10, VPS33B, POLR2D, CREBBP, ATR, USP39, EDC3, XPA, ZIC2, NSD1, SHC3, WEE1, ZBTB32, FASLG, ITGB8, MAPK8IP2, PLAT, JAK2, FGFR3, TNFSF10, CCND3, SFRP4, HSPA1A, FLT3, RNF43, TSLP, WNT6, LAMA3, WNT5A, ITGB6, IRAK3, PDGFB, SIX1, ARMH3, MLF1, FLT1, BMP5, CHAD, TRIM39, GAS1, SGK2, FGF20, SOS2, NPM2, PRKX, DAXX, PDGFRB, EP300, DTX3, PAK5, WNT2B, TMPRSS2, KLF4, FZD9, MTMR14, MAP2K1, KAT2B, HSP90B1, CDKN1B, FGF6, NOL7, FANCA, POLR2J, STK11, FGFR1, LIF, IL2RB, GADD45B, SLC4A1AP, CACNA2D3, PIK3R1, COL4A4, PDGFRA, TGFB3, SOX9, KMT2C, POLE2, SUV39H2, PLCE1, WNT3, IBSP, MCM4, KMT2D, CACNA1D, STAT1, NR4A1, CUL1, PTPRR, CCND1, ZBTB16, NTRK1, RB1, PPP3R2, BRIP1, MLLT3, SOCS3, PHF6, SPRY2, COL4A3, MAP3K12, CCNE1, FOXL2, PGF, HHIP, AKT3, SOCS1, PRPF38A, PPP3CB, PROM1, CACNB4, BAIAP3, SFRP1, FZD10, CACNA1C, BRCA2, ITGA8, GNGT1, PAX8, HGF, IL23R, NPM1, COL4A6, BRCA1, AXIN1, H3C8, GLI3, COL4A5, IGF1, GDF6, IGF1R, SPOP, BDNF, CBLC, RASGRP2, LEPR, PLA1A, SPRY4, FLNA, PBX3, PIK3CA, ID1, B2M, BID, SMC1B, HOXA11, RUNX1, IL15, UBB, MAP2K6, MCM7, THEM4, NGF, PAX3, EGFR, COL6A6, CSF3R, CXXC4, CNOT10, FGFR4, IL22RA2, ERCC3, FEN1, MAPK8IP1, RHOA, COMP, PPP2CB, PTPN5, CXCL8, MFNG, SHC1, CDC14B, PIK3R4, NSD3, CASP9, COL5A1, CREB5, SRSF2, GRIN2B, ARNT2, JAK1, IL1A, PRDM1, HRAS, DDB2, LAMA1, BAP1, COG7, HOXA9, PIK3R2, CARD11, TFDP1, MYD88, SYK, DUSP4, FGF1, WNT7B, CHUK, TNFRSF10B, PRKACB, ZC3H14, BAMBI, MAD2L2, CC2D1B, CLCF1, NUPR1, ETV7, MAP3K8, CAMK2B, HSPB1, RAD52, CACNG6, AKT1, MYCN, COL11A1, SMC1A, ERBB2, ENDOG, PTTG2, PPP3CA, PRMT8, ASXL1, DKK2, DDIT4, FZD7, PPP3R1, TLX1, BMP8A, HDAC2, ALKBH2, FGF5, JAG1, IL13, GATA3, CASP10, CTNNB1, CDKN2A, RBM45, GRIA3, PIK3CD, LRP2, ARID1A, ZNF346, MECOM, AFDN, EFNA3, ID2, JUN, KRAS, GHR, ETS2, PLD1, DUSP6, PML, LAMA5, H3C2, SMAD4, TBL1XR1, IL3RA, PRKCA, MYC, NFKBIZ, DNAJC14, TCF3, DLL1, H2AX, IFNA17, CACNG1, NOS3, COL24A1, TNFAIP3, GADD45G, TTC31, EFNA1, MET, FGF17, JAG2, PPP2R2B, CDC6, FGF23, HDAC4, POLD4, TNR, TCL1B, IL6R, IL12A, FGF22, TRAF7, GNA11, IL20RA, SF3B1, FGF19, WNT11, CREB3L3, ITGB7, HES5, CDKN2D, TNFRSF10C, ZNF143, HDAC5, RXRG, NOG, IKBKB, MDM2, CEBPE, PLA2G3, SMARCB1, SPRY1, AMER1, NTF3, ETV4, SMAD3, HPGD, FGF11, DTX4, DUSP10, EPOR, ATRX, CALML5, VHL, MAPK3, IFNG, ITGA3, CHEK1, GNG12, PCNA, RIN1, NCOR1, CCNA1, RBX1, PTCRA, FGF9, IDH1, INHBB, GZMB, EIF2B4, THBS4, HSPA2, CASP8, FGF8, TLR4, TIAM1, WNT2, RASGRF2, PKMYT1, BIRC3, EIF4EBP1, FUT8, AXIN2, COL5A2, RELN, CSF1R, RAD21, PLCB1, PRKDC, PDGFC, HDAC11, PRKACG, PRKACA, IL22RA1, INHBA, PTEN, LEFTY1, ITGA9, KIT, GPATCH3, FBXW7, MGMT, LTBP1, NF2, PPARGC1A, MEN1, CRLF2, MSH6, NASP, PPP3CC, CACNA2D2, AGK, MMP7, FGF13, PLA2G10, RPS27A, VEGFD, SMC3, DTX1, RELA, TNFRSF10D, MYB, MCM2, PIM1, ERCC2, SOS1, NOTCH3, RFC4, MED12, DNMT1, H3-3A, MNAT1, PIK3R3, UBE2T, RASA4, LFNG, CDC7, HDAC1, NUBP1, FAS, ALKBH3, PPARG, NGFR, ARID2, SPP1, E2F5, NKD1, FANCG, COL1A1, RRAS2, HNF1A, PLCB4, ACVR1C, FOS, SMARCA4, POLB, IDH2, TGFB1, PRKCG, BMPR1B, ZKSCAN5, BMP4, NOTCH2, FST, ITGA7, PLA2G5, PTCH1, CACNA1H, CD14, CSF3, WNT4, DNMT3A, RASAL1, PIAS1, ERCC6, TTK, FCF1, DUSP8, BCL2, IL12B, THBS1, ITGA2, DKK1, CYLD, FANCE, RUNX1T1, UTY, RPA3, SSX1, CDKN2B, NTHL1, TSHR, H3-5, ACVR1B, EFNA5, CDKN1A, BNIP3, IL23A, EYA1, CACNA2D1, BCOR, CCNB3, FGF4, PDGFA, SMAD9, E2F1, FGF14, CREB3L1, CAPN2, H3C10, BCL2A1, MAP3K1, FZD8, COL27A1, FGF2, TNN, IL12RB2, BMP2, CDK6, GADD45A, MAPK10, DHX16, STAT3, EFNA2, CREB3L4, HDAC10, BMP7, RPS6KA6, SIRT4, TNC, GTF2H3, IL11, MAPK1, OSM, IL19, PIK3R5, PAK3, EPO, FLNC, LIFR, GRIN1, HES1, SOX17, STAT4, FZD2, PLA2G4F, MAP3K5, DLL3, SHC4, NFATC1, RAD51, ITGB3, FAAP24, ACVR2A, HDAC6, BAX, GATA2, WNT10A, NODAL, CD40, PIK3CG, CCNA2, AMMECR1L, EPHA2, IRAK2, CCR7, CDK2, GATA1, SOST, SIN3A, ITGA6, ITGB4, CDKN2C, TMUB2, RAD50, EGF, SF3A3, PRKAR1B, RPS6KA5, HSPA6, CCNB1, LAMC3, COL11A2, DDIT3, HELLS, SP1, ID4, COL1A2, CHEK2, GPC4, CSF2, HOXA10, CCNE2, SKP1, IKBKG, ATM, ACAD9, CALML3, HDAC3, DDX50, MRM2, SFN, COL3A1, ANGPT1, JAK3, IL3, MAML2, CDKN1C, HMGA1, PLCG2, CALML6, MAP2K4, IL7, TGFB2, NTRK2, SMAD2, PLA2G4E, IL13RA2, GNAQ, IGFBP3, PLA2G4C, CACNG4, CACNA1E, TLK2, NUMBL, ARID1B, HHEX, KDM6A, FANCB, XRCC4, KDM5C, CASP3, MAPK8, CASP12, CACNB3, CACNA2D4, TP53, MRPS5, MAP3K14, NFKBIA, TPO, IL1RAP, PPP2R1A, DLL4, BIRC7, IRS1, BMP6, PBX1, CCNO, PRKAR2A, CD19, IL7R, GSK3B, WNT5B, FGF21, IFNA7, GLI1, NBN, CDC14A, PAX5, CACNA1G, U2AF1, PRKCB, SMO, MDC1, RAC2, SETD2, FN1, FANCF, NFE2L2, MAP2K2, MAP3K13, DUSP2, FOSL1, LEF1, RAC1, PIK3CB, APH1B, CDC25B, DKK4, TSC1, IL5RA, AKT2, KITLG, RASGRP1, TSPAN7, WNT10B, LIG4, RASGRF1, GRIN2A, TGFBR2, MUTYH, LEP, FGF12, IL11RA, APC, IL6, ALK, MAPT, FANCC, RET, CDH1, TNFRSF10A, CBL, SOCS2, TET2, IL1R2, CDK4, CDC25A, CDC25C, FGFR2, MCM5, MAP3K20, WIF1, PLAU, LEFTY2, PRL, IL1B, FANCL, LAMB4, DUSP5, RAC3, MAPK12, GNAS, TNF, IL2RA, FGF3, NF1, TLR2, FZD3
Column: 2020_271957_RAMIS-ZALDIVAR_SUPPL_TableS3.xlsx-Gene_and_Probe_Details-Supplemental_Table_3_Nanostring_PanCancer_Pathways_Panel_gene_and_probe_details

Genes (67): SGK1, ATM, TP53, ARID1A, B2M, BTG2, NFKB1, MYOM2, PRDM1, KLHL6, EGR1, UNC5D, KMT2C, RB1, SEMA5A, CD79A, NRAS, MYC, PTPN1, TBL1XR1, TNIP1, CD70, CCND3, DIS3, TCF3, APC, TET2, H1-3, RELN, BRCA2, TAF1, XBP1, ABCA7, MAP2K1, CD58, PRKDC, DDX3X, FOXO1, HDAC7, SETD2, NFKBIE, PIK3R1, H1-4, TNFAIP3, PIM1, TRAF3, KMT2D, CIITA, TNFSF9, MYD88, CARD11, CDC50A, STAT3, SOCS1, IRF8, CREBBP, STAT6, BTG1, SPTBN5, EP300, MAPK1, PCBP1, KRAS, BRAF, ETS1, BCL7A, NOTCH1
Column: 2020_271957_RAMIS-ZALDIVAR_SUPPL_TableS5.xlsx-194_Mutations-Unnamed_7

Genes (53): FOXO1, H1-3, PRKDC, TRAF3, MYOM2, PTPN1, KRAS, HDAC7, SPTBN5, BTG1, BRAF, NFKB1, PIK3R1, TET2, BTG2, PCBP1, UNC5D, RB1, KMT2C, EP300, CARD11, CREBBP, ATM, MYC, BCL7A, CCND3, ABCA7, SETD2, APC, PIM1, NOTCH1, H1-4, CIITA, TP53, B2M, NRAS, NFKBIE, STAT3, DIS3, PRDM1, SOCS1, SGK1, BRCA2, SEMA5A, MAP2K1, DDX3X, IRF8, TNFAIP3, TAF1, KMT2D, MYD88, ARID1A, MAPK1
Column: 2020_271957_RAMIS-ZALDIVAR_SUPPL_TableS5.xlsx-133_Driver-Unnamed_7

Paper: PMC8485662
